Paper: PMC6413579
Gene lists read by software from the paper's tables and supplementary files (Rummagene). Names were converted to human gene symbols, whatever the organism studied; row order is not kept.

Column: JBS-36-78901.nxml--genotype
Caption: **Table 2**  Analysis of variance of personal best (s) by ACE and ACTN3 genotypes in both sexesACEDDIDIIANOVAACTN3RRRXXX
Genes (5): ACTN3, NOVA2, RAX, ACE, ID1
